Source: Rummagene, which extracts columns of genes from supplementary tables. Genes are given as human symbols even where the study used another organism, and not in the table's order.

Genes (64): MAPK8IP1 CPXM1 CXCL9 C12orf75 PPP1R1C C1D STC2 HYAL3 RASL11B DPF2 SMAP1 SPINK2 PAPPA ANG P4HA2 KRT26 IFT38 IL17RA AFAP1L1 GDF15 SLC35F3 APOL3 PDE7B PCDH18 TAS2R30 FAM78B JPH3 SLC8B1 KIZ GSTM4 SV2B TRIP10 HSPA2 CCL26 COL18A1 TPM1 POU3F1 ELN KIAA0319 SLC1A3 SPRR2G BMS1 TMEM129 FAAH2 HEBP1 ZNF239 ZHX2 VWCE MSRB3 MIA2 GATA2 ARSA SIRAL2 LRRCC1 ADSS1 GSTM5 FKBP14 COLEC11 DSCC1 GPC3 NUP88 SPRR2B LMO1 PXDN
Column: DataSheet1.csv--gene

Genes (47): OSR2 COL5A1 MCAM CDH11 SGCG ELN SERPINE2 SHC3 A2M PDE7B ASPN GLIS2 CCN1 SPON1 PRSS23 SMOC2 TGFB3 C12orf75 COL8A1 IGFBP6 NID1 DOK5 MCOLN3 ISG15 OAF GDF15 IGFBP4 PXDN MME GSTM5 C4B IGFBP7 ASIP JCAD DIPK2B COL5A2 HMCN1 LOXL2 ACAN ITGA7 SPRY4 EPHA3 CTHRC1 INHBA SERPINH1 CPXM1 FGF13
Column: DataSheet3.csv--x

Genes (186): ZNF831 AXL RASL11B KRT26 NUP107 LOXL3 PDE7B ATOH8 GJC1 CALD1 SMAP1 VWCE SOD3 OSR2 LOXL2 ZNF750 FAM78B RYR1 IGFBP6 ADAMTS9 ACO1 HSPA2 TACSTD2 DIPK2B IL17RA GATA2 GSTM5 CDHR3 IGFBP4 OAF PLPP3 CCDC50 PTX3 SERPINE2 PXDN NEK6 TCEA3 KAZALD1 ALOXE3 KLF8 DSCC1 ANG SV2B ARHGAP10 KITLG EPHA3 PDE1A LMO1 JCAD VWF PLEKHH2 IFT38 SLC1A3 CLPX COL18A1 HMCN1 ARSA MSRB3 EPDR1 CTHRC1 VASH1 CPEB1 DOK5 SLC35F3 BAG2 PCDHB9 MCAM DPF2 LEPR SPON1 BMP1 ZFP64 SPRR2B MIA2 KDELR3 TMEM129 DEPTOR GPR4 LY6G5B IQCJ-SCHIP1 SCARA5 PRSS23 GSTM4 TPM1 GDF15 IGFBP7 MCOLN3 ITGA7 A2M ISG15 SRPX KHDRBS3 BACE2 SMOC2 CXCL9 LRRCC1 PAPPA CCN1 GPC3 JPH3 APOL3 TRIP10 SPINK2 GCFC2 SPRY4 SERPINH1 C12orf75 FCHO1 ELN INHBA FGF13 TAS2R30 RADIL DDAH1 PCDH18 ASIP IGFBP2 C4B CFH POU3F1 HYAL3 PAPSS2 GLIS2 SPRR2G SIX1 PRRT2 CLU MPP2 TNC SLITRK6 COL5A1 EMP2 TFAP2B KIAA0319 FAAH2 SHC3 PLCXD1 MME SPATA7 ZHX2 BMS1 UQCC2 FKBP14 TAFA5 SYNC TPRA1 STC2 ELANE SIRAL2 HEBP1 SGCG CDH11 ASPN SLITRK4 GEM NLGN4X CPXM1 PARVA KIZ CAPS ZNF239 CCL26 TIAM1 C1D SLAMF9 TGFB3 AFAP1L1 NGFR CITED2 NID1 COL5A2 COL3A1 SUMO1 SLC8B1 COL15A1 ADSS1 MAPK8IP1 ACAN P4HA2 LIMCH1 THBS1 PPP1R1C GSN COL8A1 NUP88 COLEC11
Column: DataSheet4.csv--Unnamed_0; DataSheet4.csv--Gene

Genes (180): AFAP1 DIPK2B SYNPO FAM86B2 VSIG4 PALM2AKAP2 C1QTNF6 COL16A1 CAPS ADGRF5 PTGFR THBS1 COL5A2 RPS26 DESI2 PPT2 CLEC14A NUDT2 SULF2 OAF PLVAP ARID3A IFI16 ELANE HCFC1R1 GASK1A CDH11 SLC22A5 COL8A1 SERPINH1 OSMR GNG10 COTL1 ASPN FGF13 SELP SORCS2 OSR2 NDNF ISG15 ARHGDIB CGAS ADGRL4 SH2B3 HIC1 A2M NGFR HEG1 ZNF532 PCDHB9 CDC42EP1 ASIP MS4A7 REEP2 HDDC2 ITGB3 SMARCD3 PPIC GCGR NNMT ASCL4 ADAMTS9 VOPP1 LRRC70 GSTM5 CACNA1C GNAI3 TSHZ3 KCNH8 ZNF415 MAP9 CMTM3 SPRY1 COX4I2 ARL17A LAMC1 CCN1 ARSA KLHL5 MPZL1 PGA3 LDHA HAPLN3 BACE2 GPR68 PLXDC1 COL5A1 MRAP2 NPR2 C2 CERS1 INHBA CALD1 TRAPPC13 IL37 SAPCD1 LAPTM5 NREP EBI3 SLC1A6 GJC1 ADIPOR2 C1R COL15A1 COX7A2L FZD2 B3GNT3 PLEKHA4 PRSS23 FMO3 BLVRB DEPTOR ABI3 EPHA3 CCRL2 NTPCR PLA2G4D ADPRH RASD1 CTHRC1 CD6 EHD2 ALPK2 SPARCL1 CCL26 IFITM1 IGFBP7 CYP7B1 RGS16 HOXB4 VWF TIMP1 ANKRD22 ARHGEF17 SLC1A3 C1QA SERPINE2 SMOC2 TNN IQCJ-SCHIP1 NID1 ARHGAP15 CTAGE4 LPCAT1 CMKLR1 ERMAP DNM3 ENPP2 ECSCR OPTN IER5 QPCT DTD1 TNMD IGFBP4 C11orf24 LRRN2 ABHD12B ADGRV1 FOXP1 ZBTB46 SDCCAG8 PRKCA SCARA5 NOVA2 BAG2 CILP2 NLGN4X KCNS3 ADAM12 HTR2A PDE7B BCL3 PGM5 ELMOD1 NLGN4Y SLC38A5 PDE1A GUCY1A1 RPA1
Column: DataSheet5.csv--Unnamed_0; DataSheet5.csv--Gene

Genes (184): SMOC1 COL11A2 CENPU SOX2 CCDC80 THRA LRRFIP2 AUH MCL1 EVL UBXN11 EPN3 RPL28 ANGPTL4 MPI MFAP3 MT1X PLXDC1 FAM169A MARCHF2 TEX10 GPX2 SMAP1 SRP14 TXNDC17 BICRA IVL ERP27 SFPQ HOXB4 GLRX ELP6 SERPINB7 TMEM258 GSTM3 PEX6 PCDHB9 SOAT2 DYTN GPX8 UGDH SPHK1 APP RNF146 FMO3 TMEM86A LAMA1 DHFR MSX2 CHPF SPACA4 INPP5B VPS35L SERPINE2 JAM2 MBD2 HS2ST1 PERP PRR13 TRIM47 SLCO3A1 FKBP10 ZSWIM7 LRP8 TMEM217 FOCAD MYO1D MYZAP ADRA1B GBGT1 ANKMY1 C1QTNF6 TLE5 CCDC136 CCT8 CNNM4 GXYLT1 FKBP1A COX20 CWH43 TCTN3 CNGA1 QPCT ID1 PSMB4 PSMD14 LRIG3 KPRP SH2D4A OLFML3 CRYAA DYNLT2B HOXB5 RPL10 ARSA CDIN1 RASD1 IKZF5 ANK1 MTAP QRSL1 CD24 SLC38A5 GOLGA8A MICOS13 RCAN2 MRPL47 CTTN ISLR2 SLC6A14 IL18BP MT1B EOLA2 OGN COL5A1 MAP4 IER5 CHRAC1 SLC6A18 PCDHB8 FLG C3orf70 PTER METTL5 KPNA2 VWA8 ATXN1 TDRD6 LCMT1 PEG3 PABPC4 LCE2B GPC3 FABP5 FRZB PLEKHA2 VWC2 SCIN FN1 FMN1 ERICH5 SV2B SRR PCDHB16 FAM153A RPS3A NUPR1 SERF1A EGFL7 PPIF PCSK9 ADAM12 IGFBP3 NREP INSYN1 KCNA4 SOD3 CLPP CLIC4 TPRA1 FAM162A PAPLN PLK2 NET1 CARMIL2 DYNLRB1 SNPH CLEC4G TMEM45B DEPP1 OLFML2A NDUFB4 GUSB ABCG5 FAM241A MVB12B SERPINA12 MYOZ3 TRIM37 DNAJC1 ZNF428 BTG2 MYDGF CGNL1
Column: DataSheet6.csv--Unnamed_0; DataSheet6.csv--Gene

Genes (1282): DNM1 KARS1 ACTG1 TM9SF2 UBA1 PXDN EVA1B MYO1D ANG REEP3 SCCPDH APMAP EIF6 KCTD11 RPL28 DDX18 IP6K2 LDHA PGK1 UQCR11 IFT52 SAE1 RAB31 PIP4P2 UGDH NRBP1 RCN1 TM9SF3 PGAM1 ATP5MF GSN TIMM13 OST4 DNTTIP1 RPS3A NUDT1 SNRPB C12orf75 CNPY4 IFNGR2 CFL1 NDUFB2 MLEC PAPPA EPHX1 GALK1 P4HB TIMM17A DDA1 ZBED11 SGCD P3H3 TPM4 MYLIP YIPF4 UBE2H TAGLN COL6A1 MFAP2 PTP4A2 COPRS CNN2 TMEM214 MRPL52 TMEM141 DAPK3 NT5E SPON1 FAM20C BASP1 GPAA1 TNFRSF12A ADM WASL PID1 ERCC1 SULF2 COPB2 PTGFR LAMTOR2 PNN IFT43 TIMM8B SEPTIN8 PGM1 COX14 CFAP36 ANGPTL2 FAM229B GSTM5 ANTKMT NUCB1 ARPC5L PLEC LOXL1 NSD3 RAP1B GGNBP2 POLR3H CLTB CIRBP SLC39A13 EMP1 TGFBR2 SREK1 RETREG1 TLE4 DYNC2LI1 TXNIP CDK4 MVP GLMP AGTRAP PCOLCE HSPA1A MZT2B MGST3 HOMER3 SDHAF2 MGAT2 SPOP SYTL2 MT-ND1 CMTM3 SLC66A3 NDUFA3 TXNL1 AKAP9 STMN1 ANTXR1 COL4A1 EXOSC8 HEXB CTHRC1 ID4 TXNDC17 PRPF6 CHMP1A NR3C1 GOLPH3 GOLT1B NR4A2 RUNX1 ADAMTS12 SUCLG2 PHLDA3 LRRC41 PTOV1 ALDOA OSTC FUOM RSRP1 GRSF1 MXD4 RAB11FIP2 CD44 RHOB IRF1 STX5 IKBIP JUN IGFBP2 HAT1 FSTL1 RASD1 ANKRD11 TIMP1 AKAP12 CTSB ACTN4 JMJD1C ZBTB20 F10 GRINA MRPS6 SEC24D C11orf24 COL8A1 LTBP1 MYOF NDRG1 MT-ND5 UBE2N NFE2L1 TOB2 TMEM167A ITGB5 UFM1 VMA22 DNAJB11 COL1A1 TSSC4 DPYSL2 SNX2 RPL22L1 AKR1C2 CASP7 NBEAL1 TAF1D SON TTC1 MAP7D1 DDX39A SLC39A3 RAB32 IQGAP1 ACTR1A SAMM50 PDHB AMOTL2 CLEC11A UBE2L6 RPN2 OSR2 SERPINE2 KRT14 SRSF9 MAN1B1 PRXL2C DAP IGFBP6 SPNS1 IFRD2 PRSS23 POSTN TYMP AKR1C3 FIBP MGMT ATL3 CD59 P4HA2 ENO1 DYNC1H1 CXCL12 CCZ1 SEC23A RER1 VOPP1 MPDU1 GAS6 ARHGAP29 PSMB10 MT-CO1 NEK6 NREP RPL32 PHF14 MRPL51 PDPN MT-ND4 TMED9 EIF5 FBLN7 ANKRD12 ELOB NFIA MTLN SMPD1 NABP2 CLTA GNB4 FRMD6 IL32 SRM SEMA3C NDUFAF2 LUM DTYMK PRR13 ARSA VGLL3 TAF7 C2 F2R P4HA1 CHPF GLUL PI16 KDELR3 MRPS15 CRABP2 GPX8 GAPDH AP1S1 PEAK1 NUDT22 COX8A SVIL NUBP2 DGCR6L C19orf53 ADIPOR1 TP53I13 IFT20 AP2A1 THOC6 RNF10 MGAT1 TMEM126A PKM ETF1 TAX1BP3 ISG15 CEP15 SMIM29 CAPZA1 CALM3 PRADC1 LETMD1 PPP1R11 TWIST1 UBE2D4 PLAU COL6A2 LUC7L2 ISOC2 TMEM258 RSL1D1 POLR1F TMED3 CAPG TECR CHIC2 DEF8 NBL1 CHMP6 RPL11 PSMB5 CCDC85B CAPZB NTMT1 NAXE DUSP23 RPL7 MPHOSPH8 SMIM20 PARVB POMP CTSA NR4A1 COPZ1 COL4A2 CISD3 ADH1B OGA PNISR B4GALT7 CLK1 FLNA PPIL4 MRPS11 COLGALT1 RPS6KB2 DAB2 S100A16 SUN2 SNRPN OLFML2B EXT2 CDV3 EIF3D SCYL1 MCRIP1 MAN1A1 PSMD2 ALDH1A1 CRISPLD2 CTSL SEC61B RUNX1T1 ATP6V1B2 CKAP4 RRP7A LAP3 AGPAT2 CHCHD5 MXRA5 ITGAV CRAT NOP10 DAP3 PPDPF KLF4 TNC SLC39A6 LSM7 CCT6A CTNNB1 RORA SLC35B2 MRPL12 MXRA7 DMAC1 PHYH MRPS18B CHD9 TMSB10 DDB1 MXRA8 AHI1 COL12A1 TOMM5 MYL6 PPIH SSR3 RPS13 FBLN2 CYP27A1 RAD23B MEGF6 MT-CO3 NDUFS6 CD46 GPX3 FNDC4 RGS3 CTSO EHD2 MT-CYB COPG1 SMDT1 AP2S1 CLTC RAB1A SSR1 ATF3 CALU RPL14 NDUFA6 PUF60 GDE1 LUZP1 KMT2E CARHSP1 IL1R1 EIF3E PIM3 SMIM14 GPC3 IER2 LIX1L UBXN1 ECM2 LGALS1 HNRNPAB EIF5A HSBP1 FOSL2 LLPH CAVIN1 LARP7 QSOX1 TNRC6B SNX18 NEGR1 RASSF1 COX5A DSEL SEPTIN9 SMCO4 REST PODN CRLS1 RPS25 PHIP ARF4 PLAUR PMEPA1 TMED1 FSTL3 CCN5 NRDC CYP7B1 TMEM263 SRA1 PALLD UQCRFS1 DDIT4 EMP2 SEPTIN7 SVEP1 URM1 ANKRD10 SHC1 VDAC1 TSKU RPS8 ALG3 PLAAT4 DYNLT1 TSR3 CDK5RAP3 SFRP2 IER3 HDGF ARPC2 BANF1 RO60 NDUFAF8 TRIP6 COTL1 CLU CXCL14 TRIM22 TCTN1 MGP BZW2 CTNNBIP1 HES1 ENAH EFEMP2 LMAN2 FAM133B TNIP1 UPF3A CPXM2 WIPI1 VAT1 PSIP1 TMED7 MMP14 NTRK2 COL16A1 ISLR TXNL4A SRSF7 PLIN3 MYL12A GANAB COL5A2 SEC61G CCM2 TGFB3 PLEKHH2 CCNI YIF1A ISM1 PPIB MICOS10 LRRC15 ANXA6 RNASET2 ZRANB2 SLC35B1 LSP1 RAB5IF KRTCAP2 HSPG2 CP ATRX FERMT2 GET3 WDR45 RWDD1 TERF2IP AKAP13 CACYBP MRPL14 IFI35 HCFC1R1 APELA RPL34 TXNDC12 YIF1B SAR1A THBS2 AKR7A2 USP22 COL1A2 H1-0 WSB1 WDR18 HAGH ZNF638 VPS25 SLC3A2 SPARC UQCRQ PLXDC2 TIMM50 GLOD4 BLOC1S2 LACTB PTP4A1 RHBDD2 DRAP1 SYNE1 GSTM3 MMP23B OLFM2 IK RHOC DDX46 MLST8 SRSF5 RPN1 CCL2 DLGAP4 SNF8 ZEB2 C11orf96 PRR5 CTSK GSPT1 FKBP11 CAP1 GNAI2 SAP30BP MAZ CAPNS1 THBS4 UBR4 ENOPH1 KDELR1 TCF4 LSM12 PSMD8 GPX7 PIGT AEBP1 IFITM1 THOC2 APPL1 ZYX UBL3 EIF4EBP1 TMEM147 CD151 PDLIM2 ATP5F1E HEXIM1 RSF1 RBMX MSRB3 TSC22D1 MYDGF TMEM208 P3H4 CCNG1 IGFBP4 PLOD3 PCNP PDLIM4 GIPC1 IFI6 KLHDC3 UQCC2 ABI2 ITGB1 CCNL2 MIF PSMD1 RPL31 KDELR2 YIPF5 ANAPC11 LRRC32 LTBP2 ELOVL1 CCDC59 MAP2K3 VTI1B SH3GLB1 LRRC59 CTDNEP1 COPE CCDC124 RSBN1L FNIP1 IGFBP5 SLC39A7 NDN CFAP410 CCDC50 HSD3B7 U2SURP SHISA5 SYF2 ATP5MK RPL12 NFKBIA HSBP1L1 SDHAF1 PTGR1 RALA CYBC1 MANF ITIH5 SEC31A BPTF CBX5 SF3B4 HSP90B1 EIF4A2 CAMLG PCM1 TPM2 MPC2 NSA2 PTEN C1R LAMP2 PTK7 BIRC2 UBE2A CCT5 RNPEP TNFSF12 SLC35B3 COPS7A LY6E EPB41L2 SELENOP TCEA3 SKI SLC25A36 CSRP2 ARFIP2 NME1 C1orf122 PSMC4 PTTG1IP COX17 HSD17B11 IFRD1 DDX17 PFN1 PDGFD TPRA1 PMPCB PCNA COL3A1 CYCS PYCR1 NUTF2 DNAJC4 GLIPR2 CNP WDR41 PDLIM1 BBX AHCYL1 POR N4BP2L2 GLRX3 PPP2R1A MRPL21 VAMP5 ACTN1 CCDC167 TWIST2 AMD1 ARF5 MAP4K4 ANXA5 ABL2 SGCE ARGLU1 LYPLAL1 RPL6 LMF2 VCP ITPA TAGLN2 UBE2D1 CORO1C AFF4 NEXN SRSF8 TUBB6 SHISA4 ELN PAPSS1 ELF2 SEC61A1 GADD45A TPR TUBA1C PTGIS GJA1 ASH1L AP1M1 MMP11 JOSD2 S100A11 DDX21 SLC25A39 AP1S2 RIN2 MYH9 CBX3 CNRIP1 RPA2 C1QTNF3 APOD GREM1 CCN2 BLVRA CALR DUSP14 EIF4G2 HBP1 EIF3H VKORC1 MAP1LC3B MRGPRF THY1 PFDN5 NDUFA13 SEPTIN11 ARHGAP1 ARPC1B TMEM119 G6PC3 MDK TM2D3 ABCA8 SCARB2 ACTL6A PDIA4 CD82 ATP2B1 ATP5F1B COX7A1 DDX3X NR1D1 WLS PLP2 DIO2 IMP3 KCTD12 MED8 DNAJA2 MMP2 RILPL2 LMAN1 UQCC5 FAM50A MRPL41 CD109 SDF2L1 INTS6 PRELID1 TOM1 JTB FAM107A PPP1R15A UBL5 TGFBI TFDP2 EIF4B ARF3 ATOX1 SF1 BTG2 HTATSF1 ARPC4 CNN3 SLIRP PIGC SEC13 RAN SUGCT TRIAP1 TERF1 TRAPPC1 GPATCH8 FN1 SMOC2 CTSZ SERF2 UAP1 SLC43A3 CREB3L1 RPL3 ERGIC1 SIGMAR1 TCF7L2 MEA1 JMJD8 BAX GAA IFI27 MAGEF1 RABAC1 GLS TOR1A PDGFRA EIF3J PTS MAGED1 ZNF593 TFG NAA10 FOS BRI3 SSR4 VSIR CCNL1 EMC10 A1BG POLDIP2 VAMP2 MRPL2 GNB2 CPXM1 ARHGDIA ADAMTS2 RPS6 ACTR3 ERGIC3 SEC62 B4GALT1 AP2M1 TPM3 DYNC1LI1 RPL24 ITGBL1 PPP2CB NOVA1 ESF1 PRKAR1A PPP1CA P3H1 SH3BGRL3 RAB22A FBN1 BTG1 YTHDC1 HSP90AB1 BRD2 SPG7 PLSCR4 HEXA C1orf198 FKBP10 TWF2 HIF1A INF2 MRPL3 CAPN2 VASN PSMG3 SURF4 COPS9 NAA38 CORO1B CLPP MTPN NCKAP1 CNIH4 MT1X MPZL1 EIF4E2 SHFL WBP4 ZFPL1 IGFBP7 KHDRBS1 JPT1 PRDX4 PICALM C5orf24 HDLBP LTAP1 FGL2 GBP2 PSMD14 MYL9 HM13 PIK3R1 ECHDC1 ID1 SSNA1 RAB5C FTO FNBP1 EMILIN1 ALDH2 LUC7L3 NCK1 ERI3 ZFP36L2 LOX CD276 DLST MT-ND2 CRYL1 LMCD1 PYCARD NID1 PSMG1 SIL1 MRPL24 FAP SZRD1 PSMD7 AHNAK2 ECM1 DERL1 HTRA2 ASPN STEAP1 ARID5B DR1 TRAM1 TUSC3 WNK1 ENG C1QTNF6 NCOR1 TXNDC9 LAMC1 DPM2 MT-CO2 MKRN1 TSC22D3 APPL2 DPYSL3 YWHAZ PXDC1 RARS1 SLC25A1 ADD3 HIGD1A SPARCL1 TNS2 MRPL15 YIPF3 RGCC CSTB PHPT1 SQOR PRAF2 BMP1 CCNG2 BOLA3 EIF2AK1 GREM2 IL11RA RPL26L1 FBXW5 ATP6V0B USP16 CRK BCKDK TPP1 BDH2 MRPL37 AP2B1 THBS3 ARID4B GYG1 EIF2A RAB18 FARP1 KDSR FAM174C CDC42EP5 RHOG COMP SNRPG ACTB NUDT5 SRRM1 SRPRB UBE2F GLUD1 HTRA1 DERA PPIC NDUFS8 DYNC2I2 RCN3 STEAP2 ACBD3 OLFML1 FIBIN SERPINF1 FH GRN RRBP1 F13A1 ABHD14A GUK1 ODF2L IL6ST LAMB2 COL5A1 DRG1 REXO2 WDR46 PPP1R14B STC2 GTF2H5 PPP2CA CDC42EP1 LRRFIP1 LRRFIP2 PSMB3 STMN2 CLEC2B ZNRD2 FST FTH1 ATP6V1D SERPINH1 SSPN NOP58 CTSH HYCC1 CDH11 MPHOSPH10 SLC25A5 DHRS7 SWI5 PSMD9 DNAJB1 YWHAH ACKR4 MDH2 LSM1 HEBP2 PLXNB2 ZC3H13 TPGS2 CTTN CAV2 TMEM9 CFH PPIG NPDC1 SOD3 KRR1 GPBP1 ACTA2 PHLDA1 BGN THBS1 DDIT3 CFD IDH2 APOE MYG1 YWHAB ANXA11 UROS SLC52A2 COX7B H3-3B CCND1 EBP SPON2 CCDC107 LTBP4 HAPLN3 FAM180A POLR2G POLR2L RPL35A CKS1B SERPING1 BACE2 GLB1 RPL30 MTCH2 CRBN GFUS SEC22B MAFB XBP1 FLOT1 ANGPTL1 TNFAIP6 EBPL CD47 GEM COL14A1 CNBP STMP1 SLC37A3 FAM234A PRRX2 EIF4G1 TFPI PRKAG1 GNAI1 NECTIN2 PEA15 EFEMP1 CRIP1 CD99 NOP53 MOXD1 DBNL RPS29 PGM3 CAT DPP7 RSL24D1 COPZ2 SOX4 GTF3C6 FKBP9 PERP TPM1 TMEM45A SH3GL1 ADAM9 CTSD GFRA1 EPN1 MT-ATP6 MAGOHB RPS4X RAB1B GGCT RNPS1 NDUFB1 HP1BP3 PLPP5 BABAM2 ERLEC1 DEGS1 PLBD2 ATP6V1F MMP24OS DDX49 LASP1 COL6A3 CD68 NICOL1 RPL10A ATG101 CD63 SENP6 SSRP1 ZFYVE21 GAS7 ATP2A2 TNFRSF14 UBE4B WASF2 MAP1A DPP4 NANS NME4 ZNHIT1 SELENOH CTSC ELP5 WDR1 SPRY1 MARVELD1 PLOD1 ATP1B3 STAT1 RPL21 CSF1 NACA COPS8 PDGFRB NIPSNAP3A RPL26 NNMT EBNA1BP2 SEMA5A SPSB3 HYI LBH ZDHHC3 FNDC3B CERCAM MRC2 ATP6V0D1 MT2A IFT25 FSCN1 JUNB AQP1 SH3KBP1
Column: DataSheet7.csv--Unnamed_0

Genes (972): CDK13 USP12 CDKN2D TUBA4A NEMF SYNPO HYAL2 HAPSTR1 RBFOX2 ANGPT2 BCL3 ZNF385D MLXIP MAP3K20 EFNA1 NCOA1 RNF138 PPHLN1 ARL2BP MECOM UBQLN1 ZNF622 LYPLA1 REPIN1 MANF PPTC7 SMARCB1 SVIP PCDH17 MAFG LHFPL6 TNFRSF14 PERP HMGA1 RHOT2 CWC25 ZFP91 MTA1 RAMP3 SNX7 EGFL7 SCP2 AOC3 FIP1L1 NME4 U2SURP DCD APOL3 PHLDB2 CEP68 NXF1 ADA ADGRG1 HSD17B11 HLA-DPA1 IFITM3 PPP1R18 RFK SF3A1 TP53 ELOA SYNJ2BP SRGAP2 IFNGR2 ADD3 DCTN2 ZYX CDC42EP1 HMOX1 FAM43A ABHD17A PPP3R1 ERGIC2 SOX4 CXXC5 CCND3 HEY1 THUMPD1 KLF9 HOXB2 PRCC PPP1R15A ANXA6 COL18A1 REV3L MAN1A2 CCDC3 EHD1 FADS3 ARID5B CD44 NR2F2 ADAMTS4 ABHD2 ATP2B4 ATP5F1B USP15 KPNA4 BOLA3 GTPBP4 YY1 TUBA1A CYB5B RCC1 FAM241A TRIP10 NRP1 LEPROTL1 SHC1 ZBTB7A VCL EVA1B ITPA AKAP12 MXD4 C1S SCFD1 B4GALT5 NFKB1 SART1 ID2 SRP14 CSF3 DUSP3 GAPDH FOXN3 SP110 INHBB SPSB1 CTSZ AHR KIAA1191 EDN1 GOLM2 LASP1 SKAP2 CLTC IL32 XAF1 TPM2 SF3B1 MRPL15 PPP1R10 H2AX SRGAP2C ATG101 FBXO11 COA5 TNFSF12 CXCL3 TSC2 DOCK4 MED4 OLFML2A SELENON PURA SAV1 PPP1R14B SERPINH1 CISD2 NID1 RGS5 USP9X RORA ARL13B ETS1 MIS18BP1 BLCAP MRPS15 SETX RERE TNPO1 SCRN2 LAP3 C11orf96 PPP2R5A CDKN1A MAFF GYPC KLHL5 SUPT5H ADAMTS9 AKIRIN2 SASH1 COX4I2 DCUN1D3 YWHAH HELZ2 MTHFD2 MT1X COMMD8 CBR3 PTPN1 PPP6C FOXO1 GAS2L1 FNDC3B HLA-DQA1 PPCS HYCC1 CRISPLD2 ZNF581 PLEKHO1 NUDT16 SOX7 IARS2 PRKAR2A RGCC ID4 SPEN PAIP1 HERC2 SP3 CREB1 RTCB TUBA1C HNRNPAB PLEKHG1 PLCG2 SIAH1 TCN2 GIMAP7 TMEM273 NHERF2 NCK2 CPM SMIM12 TNFAIP1 GRB2 PDLIM3 MYADM THBS1 VWA1 COL6A3 SNAI2 EIF4E COXFA4L2 HK1 ESF1 RHOG TPM4 CAVIN2 KRTCAP2 MT-CO3 ARHGAP18 LRRC59 CREM JOSD1 TPM1 ATF6B MAP3K2 PNP APMAP IL6 MRPS22 TMX2 BIRC2 IL33 KCMF1 SKI NFATC2 HSPA4 CXCL8 PGF ABL2 AFAP1L1 NAV1 HNRNPUL1 ARHGEF2 ITIH5 MAP2K2 VMP1 WIPF2 PURB LAMA4 ANKRD11 ARHGDIB MRPS14 ZNF32 SLC1A5 IFI6 TSPAN13 OSBPL10 SEC61A1 CDC34 EMC8 LAPTM4B DYSF PAWR MAFK NFKBIB TOMM40 UGCG CCND2 SQSTM1 HLA-DRB1 SETD3 HOXD9 KDR LIX1L RAPGEF2 SAMD4A LIMA1 USP3 CDV3 RANBP2 RABEP1 SEC11C GNA13 LDHB SHB RNF168 MRPL12 MGLL GRINA CLIC1 COL3A1 M6PR SYNGR2 PDLIM1 B4GALT3 IFITM2 PABPN1 NDRG1 GASK1B GALNT1 TCF12 COMMD7 ARIH1 PHLDB1 COL15A1 UBALD2 TXNIP MAP4K4 SH3GL1 SMARCA4 CTSH SLC41A1 DTYMK NOSTRIN BAZ1A PCMTD1 PTP4A1 TRIP12 MMP14 MEPCE RAB22A SINHCAF CNST CNP LIFR ZNF580 MAST4 EXOSC8 PTPN14 MPHOSPH8 NEURL1B CNKSR3 PPP2CB PDGFRB BAX MT-ND3 PDS5A CIAO1 ERICH1 ITPKC SMTN PTEN FAM107A TLE1 PPA1 DCXR PHF23 ST8SIA4 JMJD1C MALL METTL23 NR4A2 SLC43A3 UTP4 FAM89B SFT2D1 MARCKSL1 ZNF331 TUBB6 TKT PDGFB MT2A LDLR PSMG1 HLX RASSF1 DPYSL2 NCK1 TBC1D15 YES1 COL6A1 HES4 LGMN RAMP2 DLD H4C3 GATAD2B SNCG FAM162B FAM162A NFIL3 CPEB4 MAPKAPK2 REL CKS2 DHX9 CCN1 FOSL2 SMAD3 SOD2 GLUL LARP7 APOD GLRX3 MED30 FILIP1 TSC22D2 GADD45B COL6A2 AHDC1 NUBP1 GTPBP6 ECSCR VPS36 TRIB2 ZBTB44 EXOSC1 MAP7D1 PDIA4 PDLIM2 NOL4L LXN MDM4 PHLDA2 ANGPTL4 HRAS CEBPB ERGIC1 RGS16 COL1A1 MRPL28 SPRY4 ZSCAN18 SMU1 RBBP6 TGFB1I1 USP34 CYGB AKAP8L CTSC ESYT1 FAM114A1 WASL PGM2L1 CREBBP KIF1B RASA4 MTDH LBH PMEPA1 ABI3 TMEM245 ISYNA1 ADISSP DR1 CCNL2 DIAPH2 LRG1 CCNY MOSPD3 JUND SLC38A2 KDM6B LGALS1 LMO4 USP36 WWTR1 TSR3 GLO1 MKNK2 CHN1 SH3KBP1 TBL1XR1 UBE2S TRAF4 TSPAN15 JAM2 ANKRD28 TIMM13 FSCN1 SNTB2 CPXM2 TCF7L2 NOTCH4 NIPSNAP3A MAP2K3 SRSF6 MYO1B PFN1 MSX1 BID FRY EIF4EBP2 KHSRP SH3PXD2A TBC1D4 BBC3 DOCK6 PXDC1 ACO2 CHSY1 RCC2 SOD3 LARP1 CDC42EP3 SRSF9 KIAA0040 MAPK11 PLPP3 CNOT7 CPLX1 MIF4GD DUSP11 TPRKB SPG7 PPIL4 CPNE2 NOTCH3 SPNS1 PTP4A2 BTG3 HDLBP ARL6IP5 RALGDS POLR2F BAZ1B ID1 EXOC6 MFF UBE2H TLNRD1 RYBP NBL1 SRP54 AKAP9 DAB2 CIC ITPRIP HIF1A MT1E UBA2 RNF115 CFAP36 SRGN MLEC CTNND1 RIPOR1 MT-ND4L F2R NUP50 SEPTIN4 PTBP3 FBXO31 KRT18 RCAN2 EMG1 ST3GAL1 ANKRD29 CHD4 RASD1 COL1A2 SLC25A44 ACSL3 ABRACL KCTD20 SHE PLAUR ARF3 NT5C3A SYNPO2 PLPP1 VPS4B SEMA4C GNAI2 TBC1D1 GULP1 EFNB1 KDM5A PSMD1 RGS3 VASP ERF HTRA1 MYLIP SORBS2 ARID5A CHD9 SEMA6B MAZ TACSTD2 SAMM50 LAMB1 RAB5B WBP1L ACAA2 CDC42SE1 ARPC5L TSC22D3 OAF EMP3 TNS1 CNTNAP3B EIF2B4 DUSP14 NUTF2 ARFRP1 CDK5RAP3 HRH1 PRDM1 TENT5A CCDC82 GSK3A CDC42EP2 RAI14 CDC42EP4 ARL5B EPHA2 CHD7 ING1 PFKFB3 ZC3H12A STEAP4 FOXC1 MRPS23 GTF2F1 STX3 EIF4G3 INSIG1 PIM1 MYO1E CALD1 NTMT1 IFI44L LGALS3BP C2CD4B PXN N4BP2L2 SMARCC1 MEX3C POLR2A PRR14 BACE2 ING2 GNG12 NABP1 MAP1B PPP1R15B PHLDA1 MFGE8 CARD16 UBE2R2 PGRMC1 CPE TNFAIP3 PBDC1 DUSP5 HDGF WTAP ANGPTL2 QKI MIDN NSRP1 MCAM DCP1A OTUD4 SERPINE1 BRD4 TRIM28 EHD2 ZFP36L1 C1QTNF1 EGR1 CLU CALU HNRNPD TXNL4A NOLC1 COTL1 LITAF PER1 TRAPPC2B GPM6B RBPMS FGFR1 CEBPD TUSC1 SLCO3A1 RFLNB CDK6 UBTD1 SLC25A32 NFKBIZ FHL2 SUSD6 MMRN1 B2M ATXN2L NPM3 RPA2 UBE2K KANK2 PXDN ROCK2 NR1D2 TOB2 DDX21 AGO2 APOE HSPH1 IER3 POLD2 LPP ISOC2 TSPAN7 GPX3 MYO10 CCL23 SDE2 DMKN PGLS SHKBP1 VMA22 DLC1 TRAPPC6A FKBP4 ITGB4 TNFAIP2 SIN3A KRT1 LYST SERPINF1 MYLK TSPAN12 FOSB TSHZ1 NKTR SH2B3 TSC22D4 DAXX APOLD1 TPPP3 TSEN34 FOXO3 CNOT8 SSH1 RTL8C STK24 GJA4 NDUFC2 FBLN2 TIPARP ODC1 SPRY1 ATP11C FMC1 CEMIP2 PALMD ARHGAP23 DNAJC10 JMJD6 TRIP6 TRIM25 NMB TAGLN PKN1 NUFIP2 RNF10 ECI1 ARID1A LACTB WDR26 SRM TOR1AIP2 GIMAP4 CDC42EP5 ZFAND5 CCDC71L EGLN1 PLIN3 PRRC2B DAPK3 DEPP1 PHF20L1 OCIAD2 SORBS3 MAPK1 KLF13 PTPN12 CCL14 CCND1 ARCN1 PODXL ZNF281 ZNF503 HSPG2 RRP1 AATF PLEKHA3 BGN GLRX5 HBB LIPA LAMC1 ENTPD1 KIFC3 NR4A1 TIMP2 SRSF7 MT1A ADIRF FRG1 IRF7 LTBP4 CFI TGIF2 VDAC1 CHKA LIMCH1 RMND5A MT-ND5 SRGAP2B CSRNP1 EML3 ADIPOR1 UFSP2 NET1 CMC2 CAPZA2 LPCAT2 OAZ2 NDST1 SLC29A1 SERTAD2 KLHDC3 NOP16 CD74 PRRX1 MTCH2 IPO7 RNASE1 IL13RA1 RSBN1L CKAP4 KLF6 KAT6A EDNRB SAMHD1 SPARC STK17A MT1M ZEB2 BRD2 ICAM2 SLFN11 RBMS2 LSM3 HLA-DRA PLSCR4 RRAGC GNA11 CRTC2 ZNF267 ARHGEF7 BRI3 KIF1C YWHAG MED21 HLA-DQB1 PCOLCE MAT2A SEPTIN11 CBX4 ASMTL FNIP2 HBEGF MRPL37 BCL2L1 AP3D1 GSPT1 PRELID3B THY1 PLIN2 LZTS2 CBLB YBX3 PEA15 TMBIM1 TSPAN18 DHX29 TAP1 MAPRE2 CXCL12 UGDH CD46 AGPAT2 WAC SLC25A25 PIK3IP1 KLHL21 PNRC1 FKBP10 BCL6B FLYWCH2 CREB3L2 TEAD2 OFD1 IRF9 SEC14L1 MAP2K1 PIGF SBNO2 CRBN MPRIP NEDD9 MRPL14 NAB1 RBM6 MTPN HIVEP2 ACTA2 ATF4 CRY1 MARCHF7 CTDNEP1 STC1 COL4A1 MCF2L HSD17B12 NES GATAD2A ZFYVE21 PARP12 CHST7 PLEKHA1 LRRC1 HINT2 ALDH2 RAPGEF5 ATP2A2 EAPP PTPRB RNF181 PDCD4 SIAH2 GEM C1R TNFSF10 PSMG4 GABARAPL1 ESYT2 IVNS1ABP ARPC4 COL4A2 RBM26 GJA1 RHOJ
Column: DataSheet8.csv--Unnamed_0

Paper: PMC13534019 (part 1 of 2)
